Paper: PMC3361636
Source: Rummagene, which extracts columns of genes from supplementary tables. Genes are given as human symbols even where the study used another organism, and not in the table's order.

Column: v1.xml-Table_2-SYMBOL
Genes (16): IL32, KLRC1, NCR3, HLA-G, HLA-C, HLA-A, CD7, GZMA, KIR3DL2, NFIB, KIR2DS1, KLRD1, KIR2DS5, GNLY, ITGB7, CCL18

Column: v1.xml-Table_3-SYMBOL
Genes (22): RAB4B, RAB13, CASP8, RAB35, NFKB2, KIR2DL3, IL27RA, KRAS, RAP2A, RASA4, NCR3, CFLAR, CD59, RASL12, SIGLEC6, RXRB, RXRA, NKIRAS2, TNFSF12, IL3RA, GZMM, CCL1
